Paper: PMC2572675
Source: Rummagene, which extracts columns of genes from supplementary tables. Genes are given as human symbols even where the study used another organism, and not in the table's order.

Column: v1.xml-Table_1-Unnamed_0
Genes (9): CRY1, DDB1, DMC1, EXO1, MAPK12, MSH2, PCNA, PRKDC, UNG
